Source: Rummagene, which extracts columns of genes from supplementary tables. Genes are given as human symbols even where the study used another organism, and not in the table's order.

Genes (56): APOA2 IFI27L1 IRF3 CYB5A AFMID PKM UBB LIPC PRR5 SLC7A2 CIBAR1 WDR41 KCNMA1 DCAF8 RELCH IQGAP3 IL1RN KHK CLINT1 OGFOD2 EEF1D PTPMT1 IL32 RPL28 EXD3 GTF2H3 PHYKPL BSCL2 TAF6 PPP2R1B PLS3 FASTK TMEM134 NOP16 CFL1 SLC8B1 VPS28 F7 APOC1 NDUFB10 RPS6KB1 RAB6A FAM107B ARHGEF10L ZDHHC4 ATXN2 GPR75-ASB3 PLRG1 RPL26 GPR137 COMT IL18BP MASP1 CMC2 NME6 PEX13
Column: aging-11-102085-s001.xlsx-LIHC_spearman_matrix-LIHC_AS_PSI_name
Caption: events in TP53, and AA and ES events in VEGF (All P < 0.05, **Supplementary Table 1**)

Genes (23): ELAVL1 SRSF6 KHSRP TIAL1 HNRNPA0 PSMD4 RBM5 HNRNPH2 HNRNPDL HNRNPA1 HNRNPH3 TIA1 SRRM1 SLU7 RBMX QKI RBM25 HNRNPH1 SF3B1 SRP54 CELF1 NOVA1 HNRNPD
Column: aging-11-102085-s001.xlsx-LIHC_spearman_matrix-LIHC_exp_SF_name
Caption: events in TP53, and AA and ES events in VEGF (All P < 0.05, **Supplementary Table 1**)

Genes (2324): MTUS1 MRPL21 BCKDK TOR1AIP1 SEPHS1 STEAP4 ABAT IAH1 TSPAN8 MAP7D3 SELENOP PSMB5 KANSL3 SIGMAR1 MPND HRAS HAX1 ODR4 CERS2 PLBD2 SLC25A23 CRAT LUC7L PCGF3 CBS PLEKHH3 ZMIZ2 RETSAT LRR1 AQP1 PIGL NAAA MR1 SOD2 DDB2 MOB4 ATP6V1H TMEM177 CRYL1 SYNJ2 CAAP1 ESR1 TCERG1 ERMARD ING2 IFT43 SIDT2 RANBP1 CD34 TCF25 TMEM134 FHIP2B CTSB PLXNA4 BCL2L12 ARRB2 HAUS1 UPB1 PRDX1 KDM2B CD36 PLCXD1 ACADM IQCK HIRA PPP3CB NFX1 KIAA1958 DGKZ CHPF UBE3B SARAF FBXO44 CRYZ ZNF706 HSCB THUMPD3 PTPN23 ZNF410 DLD PTGES3 FXYD5 OCIAD2 SIL1 ZBTB25 FEZ1 C1RL COA5 FAM3A ROR2 ZNF223 ZNF280D ARHGEF40 TIMM21 ODF2 RACK1 ZCCHC10 PLPP5 CCM2 CFLAR SNX5 ACACB RAMP1 FCF1 KNG1 ACP2 CLDN11 ATXN7L1 FNDC5 UXT BCAT2 RAP1B EGFL7 IMMP2L HIF1A KDM4C ATP7B IFT20 CORO7 CSAD CENPK MROH6 PHB1 R3HDM4 NDUFC2 CIMAP1B ZNF692 ACBD4 SLTM GATB ENO3 SEC24C UBAP2L NDUFB10 KLC1 PUS1 PRELID1 PSME2 GADD45A ASPH FBXO25 RFXANK TIMM50 WDR35 CLINT1 CCDC144A TRMT112 UBQLN1 MBD3 FIBP SLC23A1 TAF1C AGPAT4 PKP4 MYG1 LDB1 SFI1 FYRD1 CALM1 CDH23 TRPM4 APBB3 ZDHHC16 NIT2 ZFYVE28 NALCN CHTF8 SPOP BCL2L13 PPIP5K1 CCNG1 MTMR11 SRRM1 HNRNPUL1 RNF14 CHID1 SLC30A5 CCDC50 FRA10AC1 SHH NCOA4 DPY19L3 PIGQ IP6K2 EEF2KMT ACTR3B RBM39 TLN1 ACTN4 PSMA2 SLC4A2 NDUFAF2 INF2 PDE4D GGT1 NR1I3 AMER1 MAPRE3 DOP1A DNAJC19 RAB7A OGFOD2 TMCO1 PPP2R1B TIMCC CIRBP NARS2 CD74 HARS2 PPIL2 CCS LSR CIC CSNK2A1 GABPB1 PTP4A2 AIF1L TM9SF1 PPFIBP2 FAM219B PORCN PIK3R3 AFDN MASP1 YIPF5 DLG2 SLC25A44 BAG1 MSH2 DBN1 TBXAS1 STAU1 MAP4K4 SLC29A2 ENTPD5 TMEM18 SCRN1 RNF115 GAS2L1 ZGPAT PSMG3 STARD10 RRP12 FKTN DNAJC16 SLC5A6 ELMO1 CMSS1 WDR74 RPL13 MASTL CCDC69 EFCAB14 ATL2 SNX7 MYL6B PPP1R1A GSTZ1 NF1 EEF1E1 ASPG SLC35D4 RIN2 DIPK2A ZNF343 DNAJC4 STAMBP ERC1 GPRC5C IZUMO4 AP3S2 BLOC1S6 RPL21 OCIAD1 LRTOMT BCAP31 RAB5IF FKBP8 COA8 IL17RC MTX2 NLRP1 MACROH2A1 SRSF11 BAD INPP1 GFUS APOLD1 CYP2R1 DBF4 TRAF3IP3 GSTO2 PCK2 ZMYND15 DEPDC7 FAM47E NME1-NME2 MYH14 CMC4 SNRPB GPAA1 ADGRA3 CTSC DNAI4 MOCS2 ETFRF1 DDX39A TPM2 ARG1 PMS1 SMG7 TIAM2 AP3D1 PON3 PRPF40A GPATCH8 KIAA0586 EIF4ENIF1 PRKACA CACNA2D4 FTH1 CRELD2 RALGPS2 LTAP1 FAXDC2 TNK2 TMEM223 NDUFA2 R3HDM2 MYL6 MSTO1 AGAP4 MYOF LRRC28 DNMT3A DMD BRPF1 ZNF3 SLC16A3 DNM2 MIA2 CEP57L1 FANCA OSCAR BTNL9 MTG2 FBXO7 PIP4P1 CPPED1 POLR3G ADD1 TCEA2 ATP2A2 RNF19B SLC7A9 LYPLA2 LIAT1 SLC7A2 SENP5 KLF16 ERBB3 KIFC3 APEX1 PHACTR1 RNASE4 CSF1 UBE2G1 PRKAB1 TAF6 SLCO2B1 LRRFIP2 DBI MEIS2 MYL9 ATAD1 HOMER2 SLC12A4 ELOVL6 MXI1 SPACA9 CCND3 RAMP3 STK25 IRF5 MSRA ADGRL2 UBA5 YIPF3 SNED1 ANXA1 CRB3 ACIN1 NR2F2 EEIG2 ACSM5 ZNF93 MRPL2 GSTM4 TOM1 MTAP CYP4F11 DIO1 CNOT8 TMEM126B C15orf61 PTPRD NADSYN1 TACC1 METTL21A FOXP4 RAB6A C2CD2L TOP1MT GTF2IRD2 RPRD2 ALDH8A1 MSL1 METTL9 SYNPO MAP3K7 THOP1 CYB561A3 WDR26 OTUB1 BCCIP PML RPL28 DEDD APC2 FERMT2 UROS EIF1AD SLC8B1 PXK KIF21A NDRG3 CSDE1 SOS1 ARFGAP1 ZDHHC11 GTF2H2 NFE2L1 MAGI1 PLCG1 CDIPT GUCD1 CDK13 WDR41 MGAT1 ZNG1B ANGPT2 CADM1 FOXRED1 FABP1 PPP1R12C CASTOR1 CCZ1 COX14 PHYHD1 CASP6 CHRD YIF1A SLC3A2 PYM1 MVP RNH1 CRKL FASTK GLIPR1 NTMT1 TFIP11 QTGAL TM7SF2 ARID4A MCM5 BBS1 DAD1 RCC1L ZW10 PTOV1 AP1G1 TMEM176B SEC14L1 CLYBL EFCAB11 ALAD EPB41L1 GRAMD1C ACADVL CCDC198 HDAC8 GPS2 MSI2 GGA1 EMC10 COX20 KXD1 ARHGEF10L ARHGAP28 TRAPPC4 GRAPL CD46 BRD1 JPH2 UBE2Q2 MORN1 GDA IHO1 MTHFD2 SLC43A1 NDUFA11 PQBP1 VCAN RBM42 CASK SFXN2 G3BP1 DYNC1I1 TRIM73 CCDC82 NUDT16 PGAP2 PARVG REXO2 IMPA1 CD164 ZNF785 TUBB3 SEPSECS BTN2A2 SLC25A41 ARHGEF1 TANK SRSF2 MBD6 BTN3A1 MYOM1 SDR39U1 PPIP5K2 TMEM161B TMUB2 SLC46A1 RARA CAMK1D ADK FTSJ1 SLC39A1 CYB5A EGFR CHMP2A RPL30 KCTD5 MRPL27 VEGFB GPALPP1 IKBIP C11orf58 PRSS23 IL1RN PAFAH1B2 HES2 KDM1B BLOC1S1 DBNL ALG9 COQ7 TMEM129 AP3M1 HP SLC10A3 AIG1 THOC5 RNF135 CTNNA1 SHBG APOA2 BRWD1 TNS3 JMJD6 GALK1 ATP5MK SS18 ZBED1 COPE LIN54 ATG9A HNRNPH1 TMEM79 PDCD2 SCYL1 MLPH MCFD2 RNF41 AK2 ARHGEF39 KREMEN1 RSU1 NR1H3 CCPG1 TCF7L2 RPP14 SLC44A1 ATG16L1 INO80B MYD88 INPP5K MTMR14 ZNF7 GBA1 SNAP47 COQ6 MYO19 ATF1 LEPR KRIT1 FNBP1 USP3 AK4 TNPO2 TMPRSS3 HM13 RHBDD1 VWA5A ATP1B1 WDFY4 NAXD TMEM218 TXLNG PEX16 SMARCA4 ILK CES1 CLN3 NUP62 ERP29 SMARCD3 ANXA4 DPYSL2 ARHGAP12 FAAP20 RETREG2 UNC13D TBC1D5 CYP3A5 COX5A ETNK2 CTDNEP1 HNRNPAB SHFL NRF1 INO80E IPO11 MELK NDE1 ZNF302 TMEM258 SERINC2 LCORL SDC2 AUH CUL4A CSNK1D RABGGTA UBA1 EIF2B4 MSH6 CLN6 HDHD5 ZNF451 ZNF446 YDJC IFT172 TPT1 CLDN14 SERINC4 ACSS1 VKORC1 NDUFA5 MCM7 SLC13A3 C6orf141 RACGAP1 ITIH4 IDH3A DEF8 BSG PPP2R5C TNRC18 GPR75-ASB3 FAM76B GRAMD1A NAB1 XRCC1 HSDL1 STAT6 APH1A NOSIP PANK1 NUP98 NIT1 SLC47A1 GDPD5 SEC23A FKBP5 HAT1 MAF1 RTN3 PRIMPOL ARPC4 TCF3 PLRG1 PHLDB2 AAMDC USP4 SLC52A2 PLCH2 LDHD LGALS1 TMEM230 BCL2L1 NFIX NFIC MOGS ALB RPS6KA3 DUS3L MICU1 THRA SERPINH1 FTCD HTATSF1 ACAA1 ADRA1A NAA60 PEX5 RREB1 OS9 DIAPH1 FMO5 TFPI VEGFA UBE2J2 TMEM123 EVA1A RPGRIP1L ENOSF1 ECE2 SMUG1 BRCC3 GAS2 L2HGDH DNPEP CYBC1 GTPBP2 HARS1 FICD MROH1 MS4A6A CTCFL MRPL34 WASF2 DMGDH GNAQ MOK VCF2 NME4 POLL ERLIN2 TAF12 GCDH FBL ZBTB7B GIT2 UBL4A PTPN2 IFIH1 CALML4 TECR MT1A PLEKHA5 PIK3R1 DNAJC25 PET100 CRADD EVC BICD1 ATP6V0D1 PECR NDUFS8 ATOX1 GNB1 TRIM35 VPS28 ZNF233 RMND5B COPS7A SUMO1 PSME1 SHISA9 POLR2F STOML1 UNKL ADHFE1 RBL2 C1orf159 CRNKL1 IDH2 ACAT1 CLBA1 GABARAP MPPE1 RARS1 TIGD6 ANXA7 AP1S2 SLC25A37 RPL22 ADPRM ADGRF5 GDPD1 PTBP1 HSP90AA1 IMMP1L ZC3HC1 POLR2E SLC39A3 LECT2 S100PBP CFAP68 SLC25A45 RAN LIPG RAD51B ASGR2 POLI CYTH1 TLE6 ETS2 DAGLB ASPSCR1 RNF167 CD276 COPZ1 CCDC51 MUTYH MAFK ZCCHC9 RASA4 TRPC4AP SULT1A1 TROAP CCNC IL1R2 TRIM33 SMCO4 MPDU1 DNAJA3 PDZRN3 RXYLT1 HACD3 H3-3B LAS1L TBC1D15 RAB17 HPX BORCS8 NUB1 OGDHL PNN TYMS NDRG1 MRPL52 NRP2 SNRNP200 CCNDBP1 TNFSF13 NDRG2 LIPC ACTR10 LRP10 CDC16 SYNE2 NDUFA10 FXN ABHD14A TMCO6 MSRB1 PPM1M CCDC107 CLDN5 OSCP1 MBNL2 RHOT1 NFKB2 ARPC4-TTLL3 ITPK1 ATP6V1C1 RIDA IYD NME7 SLC39A11 EPN1 EIF2A GARIN2 ST3GAL6 ELL MTFR1 GNG5 USF2 ARMC6 GSN C1orf198 MCRIP1 PCK1 HIBCH ZNG1A AP2B1 F7 DCAF5 TNIP2 SPATS2 TTC39C KLHL26 MLXIPL C15orf40 VEZT MMP11 TSFM CYFIP2 PHC1 DHRS4 EI24 SLC66A2 PPA2 JUP AKR1A1 UBE2E2 RPL9 ST8SIA4 FPGS SEC11A EXOC7 RAB11A EPHX1 DCUN1D5 RCAN1 CEP41 CHEK2 TRIM23 ABCB9 ATP5PF METTL13 ERI2 NSD1 HPS1 RRBP1 PEX2 NTAN1 SLC35A3 WDR13 TCEA1 NABP2 POFUT2 ARL6IP4 CD63 FBXO38 DHX40 ZMYND8 ZNF44 RPL6 SIRPB1 MAEA AURKB ABCB4 PPIL3 ANKRD49 PRDX5 ARSA PANK2 GOLGA2 ABCC5 PIDD1 FAM204A NPDC1 CRYAB BEX3 FLNB IFNGR2 CIZ1 HNF4A RPL36 MDH1 MYO18A ALDH16A1 RNASEH2C AFMID COMT GIPC1 NUP85 OSBPL1A SIGIRR SLC49A3 RANBP3 VPS29 IQGAP3 MED29 ZNF486 ANKRD42 ATF5 CSNK1A1 RNF181 CDK5RAP2 AKT1S1 LGALS3BP DR1 FUBP1 SERINC5 ELOC DNAH14 MORF4L2 ACSL5 NINJ2 SERPINA1 ZNF215 PAM HDAC11 NDUFA3 PRR5 EBPL RNF144B ST3GAL4 TMEM167A EIF4G1 FRYL TMEM147 NTAQ1 RARRES2 EPS15L1 PATJ GUK1 RBM7 TRIM47 MPDZ UBL5 AGBL3 GOLT1B RAP1GAP RAB34 MME FIP1L1 HSF1 ACY1 PROC MED17 MAST1 TMEM254 STK32C SNX13 RPS3 PSMD9 GDAP2 ERRFI1 GPR137 DNLZ PRKAG2 WDR91 NDUFA13 ACTG1 STRIP2 ADGRE2 FAM110A SLC7A10 KANSL1L KCNMA1 MLST8 CD302 POLD1 SLC75A1 SLC19A1 SUMF2 ARPP19 RTN4 MPRIP NBPF11 MRPS25 REPS1 GRIPAP1 EHHADH GLMP UGT8 TATDN3 RAB11FIP1 HNRNPA2B1 RAD23B KIAA0930 SERPINA3 SNRPA1 AK5 HYI VPS51 MAPK3 FIS1 ALDH7A1 H2BC5 CDK10 HDHD2 SEC61G UNK LONP1 CDKN1A AMZ2 EDC3 HSD3B7 TRAPPC6A SLC25A35 SELENBP1 YWHAB CRK FRG1 ECI2 POLR3GL CASP1 SON ACAN HAUS4 ACSM2B AJUBA SULT1A2 MAMDC4 UBR4 CRYZL1 EIF3L CCDC28B HSD17B14 COX7A2L MAT2B GNB5 NNT TRIM5 CHP1 MDM2 SMAD6 JMJD8 CADPS2 A1CF HYOU1 CHMP2B ROMO1 FCGRT DELE1 DNM3 EVL BAX DHRS12 CYP3A4 RNF34 CTDSP1 PRXL2A CDK11A ZNF384 ZNF506 ACSM2A PELP1 NINL TOMM7 IST1 TBL2 EPG5 DPH6 INTS10 RELT PACSIN3 SIX5 CHMP3 PEX13 PRRX1 PSMD2 MGRN1 PCCB IRF7 IGFBP2 RNASE1 ATP6V1B2 TMEM205 ALG1 COPS5 ISCU BBS9 CLCN6 IFRD1 ESRP2 HMGA2 POLM DMAC2L KIF3B DCAF6 MARVELD2 UBL7 ECHDC1 APIP ZNF530 SMAP2 NIN HACL2 SNRPN TMEM208 TPM3 COA6 CX3CL1 RPE CARD8 ABHD11 GTPBP8 LRRC1 THYN1 MARK2 EPB41L2 GALNT11 SRSF5 CCDC180 IREB2 PNKP COPS3 CNOT2 NCK1 DRG1 MEST BACE1 SUFU PON1 ENTPD8 UCHL5 MAN2C1 FRMD4A HAGH CCZ1B OPA3 TFG CHN2 BNC2 PLD3 HAL CDK2AP2 VPS16 RBMX LRRC75B ARRB1 TXNRD1 LGALSL NF2 TNFRSF1A SLC30A10 INO80C MARK4 CAPN12 CAV1 PRPF6 CAPN3 CYBA RBPMS OCEL1 ARNT HLF PIGV FN1 SLC17A4 DIS3L2 BAIAP2 SLC25A29 STOML2 DCBLD1 NAGPA PDXDC1 DYSF ST7 SIRPA TRPT1 ELK4 TAF8 WNT7B SH2B1 CYB5R3 SLC31A2 FOXA2 KMT5C RPP38 FARSA RBM47 SEC14L2 ELP2 EIF3E RBP7 UQCC5 MFGE8 BRD7 PRPF31 PIGP RABAC1 RIC8B TMEM39B PFKFB3 TM2D1 MAP4 GSTM1 TRAPPC3 TGFBR1 MDH2 OXLD1 IPO4 NUTM2F TCOF1 KHK BCAS3 SUB1 BSCL2 BOD1 CCNB1IP1 FRMD8 DAZAP1 SDHAF2 ENSA RPLP0 ECSIT NME1 ZNF593 YAF2 LPCAT3 RNF150 ATP5F1D CDKN3 SOCS2 NPEPPS EXT2 SLC38A4 NUDT22 JKAMP NUDT16L1 PPP1CA RALGDS PLEKHJ1 CNN3 OSBPL2 FLNA PRODH2 PTP4A1 STAT5A L3HYPDH INTS14 PDCD10 PPP6R3 UBTF SMIM7 TERF1 GALE RBM41 EIF6 IFT74 YME1L1 XPNPEP3 ADCY3 RPL15 HPGD SUMO2 UNG ANKRD16 VXN NFKBIZ EGLN3 TOMM40 DDC WSB1 DNPH1 HDGF LTBP3 TMEM150B ZSCAN2 UBE2G2 ATXN2L COASY MTMR10 CD47 OXR1 TNFAIP2 RRM2B CD82 ITGB7 RPS2 CCDC126 FAM135A GTF2I MED24 TMEM25 TAMALIN FBXL6 CSMD2 TSPO VPS8 IRAK1 S100A13 ALDH5A1 ATP5MF CERCAM MPG TLE5 NOLC1 NRDC TBC1D3F TMEM107 UBA52 SLC44A2 TST CTSA PRXL2B MRPS18A MICAL3 ZNF83 FUOM LYRM9 POLR2M BCL2 CD151 CAV2 BSDC1 ECD RPL38 NSMCE4A SLC20A2 NFATC3 LHPP DYM TDRKH FLAD1 EMC9 RPL8 ZNF816 PEX26 NOP2 MYO15A WDR45 POMGNT1 DCTD TMEM106B ACAD11 ZBP1 GNA12 UCK2 PGM2 PLSCR1 SEC31A NIPA2 HTATIP2 TNIP1 MIPOL1 CHURC1 DNAJC10 ZDHHC8 METTL26 CCL14 UBE3A PGM3 RABL2B TFCP2 HTN3 ZCCHC4 NTRK2 ATIC SAXO4 PARP2 SLC25A39 CCNL2 RRAS2 GPATCH2L NUCB1 RCOR3 RPF2 DOLPP1 ADAMTSL1 EXD3 CDC25B ST3GAL3 SH2D3C PKMYT1 TJP2 RUMY1 DDA1 POLR3E MPI EXOC2 LSM7 FBH1 ZNF414 UBE2D3 SAP30BP SYF2 RCHY1 KATNAL2 CAMK2G MOSMO FHIT WWOX CRTC1 RPL27A GMPPA SLC6A9 TATDN1 HCFC1R1 CIBAR1 COL18A1 NARF APOC1 SMPD4 TMCC1 HADH SERP1 SAR1B SAA1 COX4I1 FAM9C LYRM1 IL1R1 KIF12 SNX2 CCAR1 MRPL55 YPEL5 FETUB OARD1 DNASE1L1 ASCC2 FANCD2 PKM ADH4 TSPAN17 ALDH1L1 IL4R MCRIP2 BCKDHA SYNE4 IFI27L1 DYNLL1 RPS7 CEP72 LAMTOR5 HSF4 BCAR3 NSL1 QKI NMRAL1 PRKAG1 TPP2 GPR107 ANKDD1A APRT YIF1B RECQL5 MMS19 TRIP10 ACOT12 DGKE POLR2G CABIN1 MBD1 METTL27 CYGB TTC9C WDR62 ANG ABI1 RMDN2 CPNE1 BRD9 PFKM CAPN10 TEDC1 SCLY MECR PCYT2 NAA38 NFE2L2 SAT2 PRR23C TPM1 DUSP23 NPRL3 RNF44 ATP5MJ MTCH1 CAPRIN1 SYVN1 ITIH3 PAICS SERPINA4 SH3GLB2 AFAP1L1 ADAM15 MAPKBP1 SMIM29 ORC4 RPL27 GKAP1 EML4 TBC1D7 CYP4F2 GAS6 ITPRID2 LMBR1L DECR2 BPHL CLDN2 PLIN2 ANAPC13 BCS1L FANCI PXMP2 TBC1D1 HAUS7 MPV17 RNPS1 PUS10 PFDN5 IRF3 AKT3 POGK PTPMT1 SNAP23 TAOK3 SFSWAP GPHRA DNM1 CYB5R5 UBE2I ECM2 EBNA1BP2 RO60 ENTREP3 PSIP1 ACHE PUS3 MED15 WBP1L SERBP1 PCYT1A NCF2 LCLAT1 USP25 ZNF33A PI4KB UAP1 SFXN5 MFSD1 PHYKPL NUDT4 ACSF2 PLA2G6 STRADA GEMIN2 METTL23 HNF1B PRKD2 AP1B1 ARL1 TAOK2 EDRF1 ZNF197 PANX2 API5 FGFR4 MIEN1 STAG2 EARS2 TMX3 DHPS MCCC1 UBR7 SIRT2 CPSF7 PXYLP1 MRPL9 EEF1D MKNK2 ALAS1 ZFP41 RBP1 CPED1 HSD11B1L BKGD CEACAM1 SLC67A1 PIGU SLC44A3 FDXR BOC ZDHHC4 PAOX FTO AKT2 SLC37A4 BDH1 MZF1 CREB3L4 RBM6 DLC1 IL18BP PLA2G12A FBLN1 ADH6 NDUFB2 CREBBP CYP2D6 EML2 ZDHHC7 MRPL23 EYS LGALS9 MAPRE2 TMBIM6 ZNF738 ADCK5 RAET1E BABAM1 IFNGR1 NEK6 EIF4A2 CREM IKBKG DHX38 IL32 INPP5B TMED1 STX5 SMCHD1 CACTIN PCGF6 PFN1 CARD6 NUDT9 SLC27A5 PHYH CPSF6 CD163 CTBS CTNND1 UGT1A6 TOLLIP STOM GFM2 SIRT5 UQCRQ BCAP29 ZNF124 IFT22 PTPA CCDC61 NCBP2 IFI44 TSC22D3 ATPSCKMT EOLA1 TRMT11 TTC31 LAMTOR1 MAP7D1 PARL ANTKMT TCF20 BIN3 XPNPEP1 GUCY1A1 NDUFAB1 LAMA5 TIPARP CPAMD8 CDYL TOR2A TMC7 LETMD1 HYAL1 PRUNE1 OSBPL9 EMCN NOP16 DNAJC11 PUM2 TSEN15 POP4 CERS5 PBK USE1 ERO1B GTF2H3 NAT9 TMEM161A TXNL4A MOCS1 AR LRIF1 DNASE1L3 OAS1 DUS4L ZFAND1 SNW1 ZKSCAN4 PTGER3 ASB8 RPAIN MCF2L ACAD10 AHI1 EIF2AK2 CHEK1 RNF207 BRPF3 ENTPD6 ALKBH4 ERCC1 UGGT2 FHL2 ACOT13 LAMP2 LYRM2 FOSB APTX NMB RANGRF OGG1 STK16 GOSR1 CNIH1 NFYC DENND2D DDX3X BUD23 DYRK1B SLC18B1 MTHFD1 RDX FAM186B RFFL CCNT2 PLEKHA4 DUT PNPO YWHAZ ANKRD13A SLC9B2 PTPRK FADS2 SEC61A1 SUOX WDR53 ELOB DENND1A CUL3 TIMM13 POR PTPRF ALDH9A1 RHOT2 NGEF TRMT1 CYP20A1 RPUSD1 SCP2 ABLIM3 SLC22A1 COX16 AURKAIP1 SLC17A5 ZNF207 ABCA9 MAPKAPK5 SKIC8 FAM120C DYNC1I2 BET1L RNF220 SDC1 LDAH TOE1 VMA22 ARL16 GLB1L XRCC3 DGCR6 CAP2 PEX7 GCKR NSMF FAF1 CNTLN DPP9 FXR1 TBCD NOL6 SCRIB CLU GTF2A2 TMED5 GALT INSR HMGB1 H2AZ2 KANK1 SYMPK APLP2 TSPAN31 LZIC ZNF691 PCBP4 DHRS4L2 RIN3 ABCD4 APOO ACYP2 HNRNPF TRABD CAPN5 CPT1B USP45 RHEB ZNF567 ELP4 HNRNPM EPB41L5 SHISA5 PLP2 NKG7 FBXO22 SV2A DBF4B TFR2 TSC2 DAW1 RPLP2 SLC22A25 C8orf82 DCAF8 CFI NPIPB4 RPS16 POLR2I PDE4DIP MKS1 MRS2 MYL5 ARFGAP2 PPIA SLAIN2 PHETA1 WDR18 FGGY COMMD4 PLAC9 CMAS CP SKP1 SCLT1 RPS6KB1 ACSL1 RNFT1 SSBP4 PITPNC1 TESC ARAP1 AKR7L KRAS RUSF1 RBM4 BEND7 UBE2H NBPF12 ZNF493 GGCX RALB PSTK DIP2A EPHB4 CARF SEC14L4 MFF OST4 FOXJ3 STAP2 NOVA1 CUX1 KDM3B MRPL4 RELCH ABHD14B SLC35H1 HMGA1 TIMP2 FHIP1B GLUL TJP1 HEXD PRKRA HOMER3 D2HGDH SLC25A46 EXOC6 ASH2L CARS1 PLEKHG6 SPATS2L MTNAP1 ZNG1E MED23 DMAC2 NDUFA7 EIF5A EIF2AK4 SUPT7L CCDC90B NFIB ECHDC2 TANGO2 QDPR NIF3L1 SHC1 GINS4 ARPC5 TCAF1 ITGB1BP1 PLA2G15 RPL29 PSMD10 MYL12A TOM1L1 LARP1B MTHFS SREBF1 BIN1 RNF19A DECR1 SOD1 TIA1 HSPA9 POLR2H STMN1 PLS3 GNAS VRK3 PLIN5 SLC6A12 INTS11 SLC35D2 PARD3 IDNK SMIM19 DMAP1 MID1 FGL1 FCMR NBPF10 C12orf76 BLCAP ALDH2 TM4SF19 ACAD9 FDPS GK RINT1 DPY30 WBP2 NDUFB8 ZNF222 GULP1 PGM1 RPL41 TTLL3 CMC2 TAPBPL TRIOBP ATF2 DDX56 MATR3 AGK SLC38A1 CRISPLD2 TRMU ARFIP1 SCRN2 NAB2 SLC68A1 CD4 DHX8 SRCAP ESS2 ZNF317 PCSK6 CEP70 ZMYM2 ZNF85 RPS9 REEP4 TAF1D RPS3A PPCS VPS53 CYREN MTA1 SENP2 VPS54 PCM1 REX1BD MLX PLLP ANXA2 HDAC10 IRF9 MGST1 GAA SMTN NAA50 LLGL2 NUDT7 KCNH6 TNFRSF12A RPL19 TCFL5 GLTPD2 CCDC47 SIRT3 BACC1 ATXN2 DRAP1 NEK2 ALKBH8 AHSA1 FBLN7 NBEAL2 COPS2 RTRAF TSC22D1 PYCR1 RAD51C DCAF11 NXF1 LEF1 APOC3 HNRNPC COPS7B CCDC32 ZNF66 MTSS2 MRPS28 NGLY1 ACSS2 ALG2 RCE1 ARFIP2 TEPSIN ZNF146 NME6 TRIM14 FGB CFAP44 SH2D4A TAF1A SLC50A1 SERPING1 TCTN1 TMSB4X SCAMP3 NPHP3 INTS6 NUCB2 UMPS PIGT MAN2A2 ANKRD30B ZNF675 KIF4A FARP2 SUPT20H RNF10 BUD31 RNF185 DBNDD1 ENDOV CLTA UGP2 CPOX GATD1 PIR SLC26A6 GAMT ZNF283 COX6C BRD4 MAP7 PAFAH1B3 TYROBP SPI1 SORBS2 PILRB ARHGEF18 TP53 BRAT1 PLXNC1 CACFD1 TRAPPC2L EIPR1 USP39 GLYATL1 NBR1 GSTA4 FMR1 NT5C3B ZNF346 OAF RAB35 SARDH SEC22C CDK7 UBP1 NEDD4L SGO1 SYNRG GORASP1 ZNF195 MARK3 MIF4GD PHRF1 TPM4 UGT1A1 GABARAPL1 SLC35E2B ABCB8 CANX PUF60 ITGB4 HNRNPA1 DENND10 CDCA3 GPN3 ZNHIT3 NTPCR NFS1 MAGED2 EMP3 RASGRP2 B4GALT4 DNAJC17 NECAB3 HFE SEC13 EVA1C SPATA6L ATG16L2 TFEB MTHFD1L ADM HSPA8 EIF3M CYP4A11 YY1AP1 FAM107B RNF213 UBB HEMK1 PRELID2 PISD NICN1 MTFR1L ZNF485 MOBP USO1 DYNLRB1 CLDN7 PTRH2 NOL12 THBS3 AP2S1 PABIR2 ANAPC11 RPS14 CD8B EIF3K CEP63 ING1 ZNF771 IFI35 RSRC2 CALU NAPG DERL1 MAP3K13 ITGA6 CYB5D2 IFT25 JAM2 SRP9 APOA1 SLC2A8 C1QTNF6 NDUFB4 PIERCE1 ELMOD3 SAT1 ZBTB35 OSBPL7 PAQR3 ITGAV MKNK1 RTKN2 ABCB5 GEMIN7 CANT1 DDX11 JOSD2 WIPF3 LGALS3 TUSC3 AK9 PRR13 ENTR1 CYP4A22 TRAPPC1 RPL26 WASHC3 NT5C CFL1
Column: aging-11-102085-s002.xlsx-Supplementary_Table_S1-symbol; aging-11-102085-s002.xlsx-Supplementary_Table_S1-LUADgene

Paper: PMC6660027
